Paper: PMC8494216 (part 4 of 4)
Gene lists read by software from the paper's tables and supplementary files (Rummagene). Names were converted to human gene symbols, whatever the organism studied; row order is not kept.

Column: supp_gr.273300.120_Supplemental_Table_S5.xlsx-3-Unnamed_6
Genes (506): A2M, ABCA1, ABHD12, ABHD2, ABL2, ACP2, ACP5, ACSL1, ACTB, ACTN1, ACTR2, ADA2, ADAM9, ADAP2, ADGRE2, ADGRE5, ADM, AHNAK, AIF1, AKR1A1, ALCAM, ALDH2, ALDH3B1, ALOX5, ANPEP, ANXA2, ANXA4, ANXA5, AP1B1, AP1S2, AP2S1, APLP2, APOC1, APOE, APP, AQP9, ARAP1, ARHGAP18, ARPC1B, ARPC5, ARRB2, ASAH1, ASAP1, ASPH, ATF5, ATOX1, ATP1B3, ATP6AP1, ATP6AP2, ATP6V0A1, ATP6V0B, ATP6V1A, ATP6V1B2, ATP6V1E1, ATP6V1F, AXL, BCAP31, BCAT1, BCL2A1, BEST1, BEX3, BLVRA, BLVRB, BMP2K, BRI3, C1QA, C1QB, C1QC, C1orf162, C2, C3AR1, C5AR1, CALHM6, CALM3, CALR, CALU, CANX, CAP1, CAPG, CAPNS1, CCDC88A, CCL2, CCL3, CCL3L3, CCL4L2, CCR1, CD14, CD163, CD276, CD300A, CD302, CD36, CD4, CD59, CD63, CD68, CD74, CD81, CD84, CD86, CD9, CD93, CEBPB, CEBPD, CFD, CHCHD10, CLEC10A, CLEC5A, CLEC7A, CLTA, CLTC, CMTM6, CNDP2, COL1A1, COL1A2, COL3A1, COLGALT1, COMT, CORO1C, COTL1, CPM, CPVL, CREG1, CRTAP, CSF1R, CST3, CSTA, CSTB, CTNNA1, CTNND1, CTSA, CTSB, CTSC, CTSD, CTSH, CTSL, CTSS, CTSZ, CXCL16, CXCL2, CXCL3, CXCL8, CYBB, CYFIP1, CYP27A1, DAB2, DBI, DDAH2, DMXL2, DPYSL2, DSE, EFHD2, EIF4A1, EMILIN2, EMP1, ENG, ENO1, EPB41L3, ETS2, F13A1, FABP5, FAM20A, FAM20C, FARP1, FBP1, FCER1G, FCGR1A, FCGR2A, FCGR2B, FCGR3A, FCGR3B, FCGRT, FCHO2, FCN1, FGL2, FGR, FKBP15, FLNA, FLOT1, FN1, FNDC3B, FNIP2, FOLR2, FPR1, FPR3, FTH1, FTL, FUCA1, FUCA2, GAA, GAS7, GASK1B, GLIPR2, GLMP, GLUL, GM2A, GNAI2, GNAQ, GNAS, GNB1, GNB4, GNPDA1, GNS, GPNMB, GPR34, GPX1, GPX3, GRB2, GRINA, GRN, GSN, GSTO1, GSTP1, GUSB, H3-3A, HADHB, HAVCR2, HBEGF, HCK, HEXA, HEXB, HK3, HMOX1, HNMT, HSD17B4, ICAM1, IDH1, IER3, IFI27, IFI30, IFI6, IFITM3, IFNGR1, IFNGR2, IGF2R, IGFBP7, IGSF6, IL13RA1, IL18, IL1B, IL1RN, INS, ITGAM, ITGAX, ITGB2, ITGB5, ITM2B, KCTD12, KIAA0930, KLF4, LAIR1, LAMP1, LAMP2, LAPTM4A, LAPTM5, LEPROT, LGALS1, LGALS3, LGALS3BP, LGALS9, LGMN, LHFPL2, LILRB2, LILRB3, LILRB4, LILRB5, LIMS1, LIPA, LITAF, LMNA, LPCAT2, LRP1, LRPAP1, LRRC25, LST1, LTA4H, LTBR, LY86, LY96, LYN, LYZ, MACROH2A1, MAFB, MARCKS, MARCO, MERTK, METRNL, MFSD1, MFSD12, MGAT1, MGLL, MGP, MGST2, MGST3, MITF, MKNK1, MMP14, MMP19, MMP9, MNDA, MPEG1, MPP1, MRC1, MS4A4A, MS4A6A, MS4A7, MSR1, MYADM, MYDGF, MYO5A, MYOF, NAGA, NAGK, NAMPT, NCEH1, NCF2, NCKAP1L, NCOA4, NCOR2, NCSTN, NFAM1, NFIC, NHSL2, NIBAN2, NINJ1, NLRP3, NPC2, NPL, NR4A3, NRP1, NRP2, NUDT3, NUPR1, OAZ1, OAZ2, OGFRL1, OLFML2B, OLR1, OS9, P2RX4, P4HB, PABPN1, PDK4, PDXK, PECAM1, PEPD, PGD, PHACTR1, PIK3AP1, PILRA, PKM, PLA2G15, PLA2G7, PLAU, PLAUR, PLBD1, PLBD2, PLD3, PLEK, PLEKHB2, PLEKHO1, PLEKHO2, PLIN2, PLIN3, PLTP, PLXDC2, PLXNB2, PLXND1, PMP22, POTEE, PPT1, PRCP, PRDX1, PRKACA, PRKCD, PRXL2A, PSAP, PTAFR, PTMS, PTTG1IP, PYCARD, QKI, RAB13, RAB1A, RAB20, RAB31, RAB32, RAB5C, RAB7A, RAC1, RAP2B, RASSF4, RBM47, RHOA, RHOQ, RNASE1, RNASE6, RNASET2, RNF13, RNF130, RNH1, RPL7, RTN4, S100A10, S100A11, S100A6, S100A8, S100A9, SAMHD1, SAT1, SCARB2, SCD, SCPEP1, SDC2, SDC3, SDCBP, SDS, SELENOP, SERPINA1, SERPINB6, SERPINF1, SERPING1, SGK1, SH2B3, SIGLEC1, SIGLEC7, SIRPA, SKAP2, SLAMF8, SLC11A1, SLC15A3, SLC16A3, SLC16A7, SLC17A5, SLC1A3, SLC31A1, SLC31A2, SLC37A2, SLC40A1, SLC43A2, SLC43A3, SLC7A7, SLC7A8, SLCO2B1, SNX10, SOD2, SORT1, SPARC, SPG21, SPI1, SPINT2, SPP1, SPRED1, ST14, STAB1, SUMO3, SYK, TALDO1, TBXAS1, TFRC, TGFBI, THBD, THBS1, THEMIS2, TIMP1, TIMP2, TIMP3, TKT, TLN1, TLR2, TMBIM1, TMEM14C, TMEM176A, TMEM176B, TMEM51, TNFAIP2, TNFSF13B, TNS3, TPM4, TPP1, TREM2, TSC22D1, TSPAN3, TSPAN4, TSPO, TTYH3, TUBA1B, TUBA1C, TUBB, TUBB6, TYMP, TYROBP, UNC93B1, VAMP3, VAMP8, VAT1, VCAN, VIM, VSIG4, WDPCP, YWHAH, ZEB2, ZFAND5, ZFHX3, ZNF385A, ZYX

Column: supp_gr.273300.120_Supplemental_Table_S5.xlsx-4-Unnamed_6
Genes (104): AHSA1, ANKRD37, BAG3, CACYBP, CAMK4, CD79A, CDKN1A, CDKN2C, CGAS, CHORDC1, COBLL1, DEDD2, DERL3, DNAAF1, DNAJA1, DNAJA4, DNAJB1, DNAJB4, DNAJB6, DNAJB9, DYNLL1, EEF1A1, ERLEC1, FCRL5, FKBP11, FKBP2, FKBP4, FNDC3A, FNDC3B, GPBP1, H2AZ1, H2BC11, H3-3A, HERPUD1, HSP90AA1, HSP90AB1, HSP90B1, HSPA1A, HSPA1B, HSPA5, HSPA6, HSPA8, HSPB1, HSPD1, HSPE1, HSPH1, IGLL5, IL7R, ITM2C, JAML, JCHAIN, JSRP1, LMAN1, LRIF1, MANF, MBNL2, MRPL18, MRPS6, MT1E, MT1F, MT1G, MT1X, MT2A, MYDGF, MZB1, NRDC, NUDT4, OAZ1, PIM2, PLPP5, PRDX4, PTGES3, RPLP0, RPS28, RRBP1, RSRP1, SARAF, SDF2L1, SEC11C, SEC61B, SELENOK, SELENOS, SERP1, SERPINH1, SLC5A3, SNU13, SNX3, SOD1, SQSTM1, SRPRA, SSR3, SSR4, ST13, STIP1, TCP1, TNFAIP8, TNFRSF17, TNFRSF18, TNFSF14, UBC, UBE2J1, XBP1, ZC3HAV1, ZFAND2A

Column: supp_gr.273300.120_Supplemental_Table_S5.xlsx-5-Unnamed_6
Genes (210): ADGRE5, AHSA1, AMD1, ANXA1, ARID5A, ARID5B, ATP1B3, B2M, B4GALT1, BAG3, BHLHE40, BIRC3, BTG1, BZW1, CACYBP, CCL20, CCL3L3, CCL4L2, CCR7, CD44, CD5, CD55, CD6, CD7, CDKN1A, CHMP1B, CHORDC1, CHST7, CLEC2D, CNIH1, COXFA4L3, CREM, CSRNP1, CXCL13, CXCL8, CYCS, DNAJA1, DNAJA4, DNAJB1, DNAJB6, DUSP2, DUSP4, EEF1A1, EIF1, EIF4A3, EMD, EML4, EZR, FAAH2, FABP5, FAM133B, FAM177A1, FKBP4, FTH1, G0S2, GABARAPL1, GADD45B, GEM, GK, GLA, GLUD1, GNA15, GNG2, GPBP1, GPR183, H2AZ1, H3-3A, H3-3B, HNRNPA0, HNRNPA1, HSP90AA1, HSP90AB1, HSPA1A, HSPA1B, HSPA5, HSPA6, HSPA8, HSPB1, HSPD1, HSPE1, HSPH1, ICOS, IFNG, IFRD1, IL21R, IL7R, INSIG1, ISCA1, KDM6B, KPNA2, LAG3, LDHA, LEPROTL1, LMNA, MAP1LC3B, MCL1, MRPL18, MRPS6, MTHFD2, NAMPT, NBEAL1, NFKB1, NFKB2, NINJ1, NMB, NOP58, NPM1, NR3C1, NR4A2, NUDC, NUDT4, OAZ1, ODC1, PABPC1, PBX4, PDCL3, PDE3B, PDE4B, PDE4D, PFKFB3, PGAM1, PGK1, PHLDA1, PIM1, PIM3, PLIN2, PMAIP1, PNRC1, PPP1CB, PPP1R15A, PRDX1, PRNP, PTMA, PTP4A1, RALGAPA1, RANGAP1, RBM8A, REL, RELB, RGCC, RHBDD2, RHOH, RORA, RPL13A, RPL21, RPL36A, RPL39, RPL7, RPS10, RPS17, RPS2, RPS26, RPS28, RSRP1, SAMSN1, SARAF, SAT1, SELENOK, SERPINB9, SERPINH1, SFPQ, SH2D2A, SLBP, SLC2A3, SLC3A2, SLC7A5, SMCHD1, SNU13, SNX9, SOD1, SOD2, SPOCK2, SQSTM1, SRGN, SRSF2, SRSF7, ST13, STAT3, STAT4, STAT5A, STIP1, STX11, SYAP1, SYTL3, TANK, TCP1, TENT5C, TGFB1, TNFAIP3, TNFRSF18, TNFRSF4, TNFRSF9, TRAF1, TRAT1, TSPYL2, TUBA1A, TUBA4A, TUBB2A, TUBB4B, UBB, UBC, UBE2B, USP36, VPS37B, WTAP, YPEL5, ZC3H12A, ZFAND2A, ZFP36L2, ZNF331

Column: supp_gr.273300.120_Supplemental_Table_S5.xlsx-6-Unnamed_6
Genes (115): ADAM28, ARHGAP24, BANK1, BCL2A1, BLK, BLNK, CCR7, CD19, CD22, CD24, CD37, CD40, CD55, CD74, CD79A, CD79B, CD83, CHORDC1, CTSH, EBF1, EEF1A1, EEF1B2, EEF1G, FCRLA, GNG7, H3-3A, HMGN2, HVCN1, ID3, IFI30, IGLL5, IRF8, JCHAIN, KDM6B, LAT2, LY86, LY9, MARCHF1, MEF2C, MS4A1, MT-ATP6, MT-ATP8, MT-CO1, MT-CO2, MT-CO3, MT-CYB, MT-ND1, MT-ND2, MT-ND3, MT-ND4, MT-ND4L, MT-ND5, MT-ND6, NBEAL1, NCF1, NFKBID, NR4A2, NR4A3, PHACTR1, POU2AF1, RACK1, RALGPS2, REL, RPL10, RPL10A, RPL11, RPL12, RPL13A, RPL14, RPL15, RPL18A, RPL19, RPL21, RPL22, RPL23A, RPL26, RPL29, RPL3, RPL30, RPL32, RPL34, RPL35A, RPL39, RPL41, RPL6, RPL7, RPL8, RPL9, RPLP2, RPS13, RPS14, RPS15, RPS17, RPS23, RPS25, RPS27A, RPS28, RPS3A, RPS4Y1, RPS5, RPS6, RPS8, RPSA, RUBCNL, SELENOH, SESN3, SLC25A6, SMIM14, SPIB, SWAP70, SYNGR2, TCF4, TMEM243, TNFRSF13B, VPREB3
